Paper: PMC9768792
Source: Rummagene, which extracts columns of genes from supplementary tables. Genes are given as human symbols even where the study used another organism, and not in the table's order.

Column: 500_2022_Article_7707.nxml--Code; 500_2022_Article_7707.nxml--Alt
Caption: = \left[ {\widetilde{r}_{ij} } \right]_{7 \times 6}$$\end{document}R~=r~ij7×6 is calculated by applying Eq. (11), Table **10**  IVIFNs weighted matrixC1C2C3C4C5C6C7
Genes (6): C2, C3, C4A, C5, C6, C7
